Paper: PMC10125376
Gene lists read by software from the paper's tables and supplementary files (Rummagene). Names were converted to human gene symbols, whatever the organism studied; row order is not kept.

Column: bg2c00016.nxml--GPCR_ID
Caption: The results showed that compound 17 can effectively agonize the mast-cell degranulation receptor MRGPRX2 (**Table 4**)  Panel Results from DiscoverX GPCR Screening Demonstrating ≥50% Agonism or AntagonismMRGPRX2NMUR1OPRM1CALCR-RAMP2NPBWR2BRS3NPY1RSSTR3PRLHRFSHRNPBWR1AVPR1BCALCR-RAMP3NMBRAGTRL1
Genes (13): NPBWR1 BRS3 PRLHR NPY1R NPBWR2 SSTR3 AVPR1B APLNR OPRM1 FSHR NMUR1 NMBR MRGPRX2
